Paper: PMC4184684
Gene lists read by software from the paper's tables and supplementary files (Rummagene). Names were converted to human gene symbols, whatever the organism studied; row order is not kept.

Column: acn30001-0329.nxml--Symbol
Caption: as well as marker variants. When we defined such haplotypes and compared their frequencies (Table**4**)  Haplotype frequency between cases and controls with confidence interval and P-valueControlsTNF_HLA-DRAAKAP12CD86VAV1BAFF
Genes (12): CHRND, CD80, AKAP12, CHRNA1, CCL21, C2, CFB, AIRE, CD86, CHRNB1, CD40, CD40LG

Column: acn30001-0329.nxml--Symbol_1
Genes (12): IL17A, FGF11, IFIH1, IFNB1, IFNG, CXCL13, IL18, IL17RA, FOXP3, HLA-DRA, IL2RA, CHRNE

Column: acn30001-0329.nxml--Symbol_2
Genes (11): LTA, MYD88, MUSK, IL6, IRF3, TNF, TLR3, TSLP, TNFSF13B, VAV1, IL7R

Column: acn30001-0329-sd2.csv--Locus_ID
Caption: Supplement Replication SNPs
Genes (9): LTA, AKAP12, CD86, VAV1, IL18, CD80, TNFSF13B, IL7R, HLA-DRA

Column: acn30001-0329-sd1.csv--Gene_Symbol
Caption: Supplement Exploration SNPs
Genes (35): CD40, IL7R, FGF11, AKAP12, CFB, CHRND, MYD88, CD40LG, IL17A, IL6, TLR3, TNFSF13B, CXCL13, IL17RA, CHRNA1, TSLP, CCL21, VAV1, IL2RA, CHRNE, CD86, TNF, IL18, MUSK, LTA, IRF3, AIRE, HLA-DRA, FOXP3, IFNG, CHRNB1, C2, CD80, IFIH1, IFNB1
